Paper: PMC13723904
Source: Rummagene, which extracts columns of genes from supplementary tables. Genes are given as human symbols even where the study used another organism, and not in the table's order.

Column: jitc-14-10-s001.xlsx-Table_S2-Unnamed_6
Genes (307): FGFR4 PLK2 NPSR1 PDZK1IP1 KLK6 PPP1R14D UNC93B1 ANPEP CDH3 HDAC9 APOC1 GPA33 SPNS2 HTR1D MXRA5 AKR1B10 SECTM1 IFIT1 MANEAL MUC4 PSAT1 PCK1 ANKRD18A MCCC2 PIGL SULT1B1 DSC2 SLC6A14 SAMD5 COL12A1 CENPF HOXB4 LRATD1 PLA2G4A DMKN POSTN MPP7 WNT10A NUP210 CXCL8 STIL CEMIP AMN MUC2 ZNF185 MSLN PPP1R1B IDO1 FBXO6 TRIM29 VSNL1 TP53I11 RECQL4 SLC39A5 KLK7 MT1G TMPRSS4 C2orf72 ARL14 CD24 ANO1 PRKAR1B BMP8A CDHR2 NDRG1 ABCA12 CENPV DUSP4 MMP11 PMEPA1 ALDH1A3 LGR5 SPP1 CPLANE1 TFF3 HMGCS2 STK31 MUC16 DMBT1 CFTR CLDN18 ESF1 TNS4 PCSK9 CLDN1 PMAIP1 MYO7B C12orf75 CCNE1 STC2 ARL4A ANGPTL4 FABP1 FABP5 PHGR1 CYP51A1 SUSD2 TRIM31 CXCL9 PPP1R15A TMEM238L KLK5 GDF15 CALB2 SLC7A11 KRT17 TCIM KIF12 LIPG SNORC CEACAM6 IFI44L FAM3B PRAP1 SLC3A1 HOXC10 FGF9 CLIC3 GPT2 TSPOAP1 PI3 FMO5 SERPINB5 HSD3B7 CDC42EP5 EZH2 PTPN3 ASS1 RNF128 ANXA3 IL1RN TARBP1 IRF6 NCEH1 MGAM2 ITGAX TM4SF5 PRSS21 SLC6A8 EREG C1QBP MMP1 COL10A1 PACSIN3 EGLN3 GP2 LAMB3 USP18 CDA GINS1 SLC26A3 AMDHD2 ASF1B RASEF ECM1 ELAPOR1 KIF26A CDKN3 TNFRSF11A CEACAM5 LRRC45 ACY3 WNT11 LOXL2 KLK10 LAPTM4B EFNA3 WNT5A HERC6 PLA2G2A ALDOB PLAAT3 HES6 G0S2 B3GALT5 CNTNAP2 AQP5 CES2 SEMG1 TCN1 ETV4 GATA4 JPH1 CLDN3 THY1 TSPAN8 HOXA9 PIGR RHPN1 AQP3 GXYLT2 NECTIN1 CHI3L1 LGALS2 SMIM24 SDR16C5 PLEK2 COL9A2 ABHD12B SLC28A2 SYT8 KRT20 KIF23 MALL BTNL3 CDT1 GUCY2C TRABD2A S100A14 NR1I2 TMEM45B MOGAT2 HMMR GJB2 REG4 CDC25A SLC5A1 SERPINB8 RHPN2 FANCA ENTPD8 AMH GCNT3 ALDH5A1 SULF1 AIM2 IL20RA TMBIM6 POF1B EFNA1 C1orf115 TM4SF20 XPOT MYO1A ITGA2 KCTD17 ALDOC CTSV SIM2 FANCI DUOX2 TRIB3 SLC9A3 KLK11 KRT7 PRSS3 INPP4B SLPI MUC3A COL7A1 HOXB3 HK2 DHCR7 ACHE UBD NPNT TMT1B B4GALNT4 AGR2 HOXB9 SOX9 MUC5B HTRA3 KRT16 TST SPIRE2 MAL2 TSPAN6 SUPT4H1 CDX1 IFIT3 OBSCN CCL24 S100A2 PLK1 CDH17 SACK1E FLNB BMP4 PIWIL1 APOBEC3G E2F1 CCL18 LGALS4 CYP3A5 MFAP2 MMP12 MUC12 DHRS2 CMPK2 CDKN2A MUC17 MIA PROM1 GNE TMPRSS2 NMU BTNL8 ADAM12 SERINC2 GDA PTGS2 SLC46A1 CDHR5 CCL20 LAMC2 ESPL1

Column: jitc-14-10-s001.xlsx-Table_S3-Supplementary_Table_3_Marker_genes_used_to_calculate_gene_signature_scores
Genes (19): FAP CXCR2 ACTA1 MYH11 CTHRC1 ACTA2 TGFB1 COL12A1 TAGLN2 TAGLN CXCL3 MYL9 COL11A1 TPM1 COL1A1 HOPX COL3A1 LRRC15 CCN2

Column: jitc-14-10-s001.xlsx-Table_S3-Unnamed_1
Genes (16): PDGFRB STAT3 CXCL1 IL1R1 CXCL8 DPT LIF HAS2 CXCL14 IL6ST HAS1 IL6 CSF3 CXCL2 IL11 MME

Column: jitc-14-10-s001.xlsx-Table_S3-Unnamed_2
Genes (32): IFIT2 ISG15 IRF1 IRF7 IFI44L CASP1 CXCL10 IFIT3 IDO1 CXCL11 TNFSF10 IFITM1 C1QC CCL7 CCL4 CXCL9 C1QA IFI6 CCL8 CXCL3 IFITM3 CD40 CASP4 CXCL2 IFIT1 LAMP3 CCL2 PDCD1LG2 CCL3 CD38 IL4I1 CD274

Column: jitc-14-10-s001.xlsx-Table_S3-Unnamed_3
Genes (25): CCL3L1 CCL5 CXCL5 CCL3L3 KLF6 S100A8 SPP1 INHBA KLF2 CCL4 CXCL1 CXCL3 CXCL2 IL6 CXCL8 CCL3 IL1RN CCL20 NEDD9 IL1B CCL4L2 CCL2 PMAIP1 S100A9 G0S2

Column: jitc-14-10-s001.xlsx-Table_S3-Unnamed_4
Genes (36): LGALS3 CCL18 MMP12 MRC1 F13A1 NRF1 CTSL GPNMB CHI3L1 NR1H3 C1QC CD163 NUPR1 FABP5 SPARC IRF3 C1QA CTSB CTSD TFDP2 PLA2G7 MMP7 CD36 RNASE1 SPP1 LPL ATF1 CD63 MMP9 ACP5 C1QB TREM2 APOC1 ZEB1 FOLR2 LIPA

Column: jitc-14-10-s001.xlsx-Table_S3-Unnamed_5
Genes (37): FN1 HES1 THBS1 CD55 PPARG CD300E CLEC5A CCL20 CCL2 AREG TIMP1 SERPINB2 CEBPB VEGFA CXCL8 CD163 FCN1 CTSB MAF OLR1 S100A9 FLT1 NR1H3 S100A8 SPIC EREG VCAN SLC2A1 CCL4 ADAM8 CD44 BNIP3 S100A12 SPP1 MIF IL1B IL1RN

Column: jitc-14-10-s001.xlsx-Table_S3-Unnamed_6
Genes (20): LYVE1 CETP HLA-DPA1 SLC40A1 CD163 C1QC FOLR2 C1QA HLA-DPB1 MAF VCAM1 C1QB VSIG4 CD5L SELENOP MS4A7 CD74 CCL7 HLA-DRB1 PLTP

Column: jitc-14-10-s001.xlsx-Table_S3-Unnamed_8
Genes (36): FCGR3A SAMD3 S1PR1 KLRF1 NKG7 KLRK1 C1orf162 IFNG PRF1 KLRD1 GZMB EFHD2 TGFBR3 CX3CR1 FCRL6 RIPOR2 STK38 ARL4C KLRG1 CD300A GNLY CTSW C1orf21 SORL1 FGFBP2 FGR S1PR5 PLAC8 CST7 CCND3 EMP3 TYROBP SPON2 PLEK BIN2 GZMA

Column: jitc-14-10-s001.xlsx-Table_S3-Unnamed_9
Genes (162): LITAF ACTG1 CSF1 CXCL13 MATR3 NBL1 B2M NFATC1 AKAP5 SNAP47 HSPA1B ANKRD10 STAT3 APLP2 NSUN2 PRF1 PCED1B ITK EDEM1 PDCD1 HLA-DMA PAPOLA FYN PAM UBC EID1 CD2 ENTPD1 SDF4 HLA-DRB1 IRF8 ESYT1 OSBPL3 LDHA GFOD1 EWSR1 HLA-A CCL4L2 TPI1 ARID4B DUSP2 DDX5 UBB IFNG RAB27A VCAM1 SNX9 NAB1 LAG3 LSP1 ACTB ZDHHC6 ID3 CD7 PDIA6 TOX2 IRAG2 ARF6 ALDOA KLRK1 GBP2 GALNT1 HNRNPK OGA SPRY2 CD27 TBL1XR1 SRSF4 HLA-DQB1 MYO7A CCL3 PHLDA1 SIRPG GPR174 DDX3X CAPRIN1 FAM3C HLA-DPA1 FABP5 LUC7L3 TRIM22 H3-3B TNFRSF1B ARPC2 RGS2 GOLPH3 IGFLR1 UBE2F PAG1 CSDE1 TMBIM6 HSPB1 STAT1 TNFRSF9 CTLA4 CCND2 TAP1 PSMB9 CD200 PTPN7 AGFG1 PDE7B ITGAE IRF9 SLA RASSF5 IDH2 FASLG NCOA3 HSPA1A FCRL3 RDH10 SEMA4A TBC1D4 LYST CD8A ZC3H12C IFI16 TOX FCMR RNF149 TRAF5 LIMS1 CADM1 CBLB TNS3 PTPRCAP ITM2A PTMS COTL1 CD8B GNAS SPDYE5 ETNK1 RGS4 RAPGEF6 SRSF1 PTPN6 SRGN ARNT KIR2DL4 CALM2 ROCK1 DGKH RNF19A CXCR6 PRKCH ARPC5L PGGHG ETV1 ATP5F1B HNRNPC DUSP4 PTPN11 WARS1 CD74 TIGIT CCL4L1 IL2RG SYT11 ARL6IP5 HAVCR2

Column: jitc-14-10-s001.xlsx-Table_S3-Unnamed_10
Genes (24): LAG3 ITGAE ENTPD1 FOXP3 IL2RA EBI3 TNFRSF4 TNFRSF18 LGALS1 CD5 LRRC32 IZUMO1R TGFB1 CD3E CD4 SELL STAT5B IL12A NT5E CD3D STAT5A IL10 CD3G CTLA4

Column: jitc-14-10-s001.xlsx-Table_S4-Supplementary_Table_4_Marker_genes_used_to_construct_the_CIBERSORTx_signature_matrix
Genes (552): VRK1 STOM CXCL9 PRSS12 RASSF3 LCN2 CSPG4 PSCA PCNA STXBP1 DAPP1 C1QA MALL BLMH CPNE7 SCFD2 SMIM14 HMGCS2 H1-5 VWA5A DONSON C3 GLYR1 TSPAN8 HOXB4 CRIP2 PRR11 PKMYT1 ETV3 RBM26 KIF18B S100A9 SULT1C2 SAV1 H2AC8 C4BPB CDC20 GINS1 CEMIP MTUS1 MUC4 GINS2 CFB LIPH LTN1 CTXN1 TUBB CLIC4 PROM1 ACOT7 CD55 DENND2B RESF1 MXD1 DPYSL2 SNRPF SKAP1 NPSR1 CLDN12 TMEM38B DEPP1 CCL24 GLB1L2 NCAPG2 INTS6 ATOSA EIF4E3 AGPAT5 HTRA3 SERPINE1 CFLAR CDT1 GEMIN5 KANSL1L CRIP1 ATAD3B SLC16A1 GDF15 NKG7 PHKA2 NFKBIZ MAP3K5 SLC43A3 SERPINA1 SLCO1B3 HSD17B2 DUOXA2 CCL20 TRERF1 ADAM28 SEZ6L2 TMEM97 SOS2 PODXL2 LYZ ANLN PLAAT3 LAS1L FYN GZMA PPIH ORC1 CTNNBIP1 LMO4 BIRC3 MRTO4 H2BC21 HAVCR2 RAC3 FANCG TFF3 RFC3 LYRM1 ISG20 DCTPP1 NOXO1 NONO H1-4 SLC2A1 SMPD3 ASRGL1 PDZD8 FCGBP COL9A2 PTDSS1 WNT11 KLF9 DUOX2 STEAP2 C1QB SQOR USP54 TUBG1 KPNA2 C1orf116 TIMP3 NAMPT KITLG BRMS1L EMILIN1 TRIP13 AZGP1 CYP2W1 CDH11 PCLAF HS3ST1 CA8 GPT UHRF1 RANGAP1 ANKRD13B NEO1 MCM8 TCN1 MYADM SACK1E CEACAM5 MCM4 CDC42EP5 KRT15 ZWINT IL1RN GZMB PRAG1 AURKB ATP10B GULP1 SLC7A11 IER5 KCND3 EMC8 BTG2 TIMELESS XRCC6 RECQL4 CAND1 HSPD1 IRAK1 RTKN HSP90B1 CD58 IQGAP3 ANXA1 CHEK1 H4C3 PPIA UCHL5 ADIRF SLC44A4 ALOX5 BOP1 PSMC3IP PI3 KRCC1 CXADR GDPD3 WNT10A VSIR SIRAL1 JUN ASPN YPEL2 CXCL2 CEACAM7 SERPING1 COXFA4L3 OLFM4 CCL28 TIMM17B TMEM201 ADM CAD ANXA10 GOLM1 ABCA12 CDC6 SFRP2 CATSPERB CYP3A5 C11orf96 EEIG1 RAB27B GOLPH3L DES RTEL1 SDCBP2 ISLR FEN1 EEPD1 EPAS1 KIF15 ECH1 SRD5A3 SESN1 GALNT10 NT5E STEAP1 KRT16 CXCL3 RNASE4 EREG PDZK1IP1 DIAPH3 KIAA1217 LRG1 CDC45 IPO9 PSTPIP2 PBX1 HMGB2 PDE7A CA2 CLCN4 MACROD1 S100P CHCHD6 BCL7A TGIF2 TOR3A UBTF NCOA7 RFC4 MANEAL C1QBP HYCC2 SAPCD2 ATAD3A EFNA1 ZNF189 LARP7 RNF19A MRFAP1 PLCD3 STRIP2 TNKS2 UQCRH ABCG1 METTL3 GNLY PLSCR1 DSCC1 WDR76 ST3GAL4 XDH TES ARL14 CDCA4 FABP5 FASN PHB2 TSPAN3 CDX1 CXCL8 HDHD5 EFNA2 CCNA2 PRRX2 LMCD1 TCEA3 PTPRH EDEM3 TSPAN1 BIRC5 EGR1 FGD6 EHBP1L1 TPCN1 NMU TBC1D23 MIA MORC4 TRIM31 TFF1 TMEM165 TRABD2A MUC5B SPC25 PRPF19 SLC40A1 WEE1 ERH PGCKA1 SPP1 MIGA1 HTRA1 TJP3 GREM1 CLDN18 DMBT1 POLD1 IMPDH2 SOX9 THOP1 ASF1B CTPS1 PTPN7 MUC13 SKP2 ATAD2 TLR2 LLGL2 CXCL1 CXCL10 RAD18 TMEM45B BCAT2 PADI2 ITGB4 MAP3K13 PFKFB2 CEACAM1 TNS4 APOBR ETV5 CLEC4A BUB1 CDIN1 RHBDL2 KLHL17 EPB41L2 CPOX HIF1A CASP10 PDIA3 PTGFRN ENDOG ZDHHC2 ADGRG6 CCP110 FHL2 RHOBTB1 RASSF6 PRC1 HSPA1A IFNGR1 KNL1 NCAPG NUF2 CENPU UNG PHTF2 MUC3A TNFSF10 GGCT CDCA3 AXL RFC5 TNFRSF10D ARHGAP32 NDUFA5 FRK C1QC TRAF3IP2 GRAMD2B NCF2 ASS1 PIK3R3 MCM2 PTGR1 TCHP AGRN KLRD1 CFAP69 POLE NFIA CCN2 SLPI FAM174B ME1 TFPI TLN2 TNFRSF6B CEBPD CT83 PGAM5 MCRIP2 LYN ATP1A1 CAPN15 LGMN KLF16 PSME2 HKDC1 S100A8 PROCR GMPS TOP2A DHRS3 NUSAP1 NOP56 KRT17 YPEL5 DEPTOR MBOAT2 ALDH1A1 SELENBP1 CIITA TNFSF13 WFS1 EXO1 ZC3H12A ERP29 TMC5 SASS6 PBK PNPO CENPF PHF19 BCL2A1 JAK1 SLC6A14 NLRP2 PRF1 NPM3 TRIM29 CYCS MUC6 CSE1L NDRG1 RRM2 ATP2A3 TOMM34 MCUB GOLM2 ABCC1 H4C11 SMAP1 GPRC5C MRC2 MRAP2 AHCYL2 RILP ORC6 GTF2A2 PDGFC MECOM SLC4A4 ZMAT3 BCL10 MCM7 MUC17 MCM6 ARAF MMP12 MELK PANK1 YPEL3 CCL5 KIF22 ATP5MC1 SPIRE2 AHCY GSDMB MTFP1 CPS1 RHOF TEAD2 TMEM65 SLC5A1 CES2 FANCA DEPDC1B FAM3D LMNB2 PRSS22 LEMD1 POLA1 PRMT1 SLC3A2 RRM1 MCM3 LURAP1L PRKDC IQGAP2 FOXM1 SOD2 ZNF367 ZG16B TNFSF9 PRMT6 ZNF326 PIK3AP1 ENPP4 PAG1 HELLS DST PHB1 TMPRSS2 DYNC1I2 NEK7 NOLC1 SHMT1 GNE OXCT1 KIFC1 TPK1 ZNF83 OAS1 GALNT4 MIS18BP1 BRIP1 ESPL1 CCND2 ADCY3 LPCAT2 ZNF580 ALDH3B1 DHFR C2CD4A TONSL CTNNAL1 DGKZ
